Paper: PMC4159030
Source: Rummagene, which extracts columns of genes from supplementary tables. Genes are given as human symbols even where the study used another organism, and not in the table's order.

Column: fgene-05-00307.nxml--Nearest_gene
Caption: Table **1**  Genome-wide significant SNPs for residual feed intake in YorkshireXIRP2ENSSSCG00000023421TTC29ENSSSCG00000009034PROX1ENSSSCG00000018237GPR155ZFYVE26ENSSSCG00000008418SOGA1ENSSSCG00000011017RPS18ENSSSCG00000026566MAS1GRK5
Genes (9): GPR155, GRK5, MAS1, MTCL2, PROX1, RPS18, TTC29, XIRP2, ZFYVE26
